Paper: PMC10314926 (part 4 of 4)
Gene lists read by software from the paper's tables and supplementary files (Rummagene). Names were converted to human gene symbols, whatever the organism studied; row order is not kept.

Column: 41420_2023_1521_MOESM11_ESM.xlsx-down_SW1990-SH_vs_SW1990-NC-Unnamed_30
Caption: It has been confirmed that enhanced mRNA transcription is positively correlated with NSUN**2**  Supplementary Table2
Genes (2073): AAMP, AARS1, AARS2, AASS, AATF, ABAT, ABCA10, ABCA13, ABCA4, ABCB1, ABCB6, ABCB8, ABCB9, ABCC11, ABCC8, ABCF2, ABCG1, ABHD14A, ABHD6, ABLIM3, ABO, ABRACL, ACACA, ACER2, ACOT1, ACRBP, ACSL5, ACSM3, ACSS1, ACTA2, ACVR1, ACVRL1, ADAM28, ADAM32, ADAMTS10, ADAMTS15, ADAMTS4, ADAMTS6, ADAMTS8, ADAMTSL5, ADAP1, ADAP2, ADARB2, ADCY2, ADD2, ADGRB1, ADGRB2, ADGRG2, ADGRG5, ADGRL1, ADGRL4, ADM2, ADORA2A, ADPRH, ADPRS, ADRA2C, ADRB1, ADRB2, ADTRP, AFG1L, AFG2B, AGAP9, AGFG2, AGK, AGMAT, AGPAT3, AIFM2, AIG1, AJAP1, AKAP6, AKNA, AKR1B10, AKR7A2, AKR7A3, AKT3, ALB, ALDH16A1, ALDH1A3, ALDH3A1, ALDH3A2, ALDH4A1, ALG12, ALKBH8, ALOX12, ALPK2, ALYREF, AMACR, AMD1, AMIGO1, AMMECR1, AMPD3, AMZ1, ANGEL1, ANK1, ANK3, ANKDD1A, ANKMY1, ANKRD13D, ANKRD16, ANKRD31, ANKRD39, ANKS6, ANO3, ANO4, ANO7, ANOS1, AOC3, AOX1, AP2A2, AP5Z1, APC2, APOB, APOBEC3F, APOL1, APOL6, APRT, AQP7, ARAP2, ARAP3, ARC, AREG, ARFGAP2, ARG2, ARHGAP11A, ARHGAP23, ARHGAP26, ARHGAP28, ARHGAP33, ARHGAP39, ARHGAP4, ARHGAP6, ARHGAP8, ARHGEF19, ARHGEF39, ARHGEF40, ARHGEF6, ARHGEF9, ARID5A, ARL4D, ARL6IP6, ARL8A, ARL9, ARMC2, ARMC5, ARMC7, ARNT2, ARSA, ARSD, ARSJ, ARSL, ASNS, ASPG, ASRGL1, ASTN2, ATAD3A, ATAD3C, ATF5, ATG5, ATG7, ATG9B, ATP10D, ATP11C, ATP13A2, ATP13A4, ATP2A1, ATP2A3, ATP6V0A2, ATP6V0E2, ATP6V1C2, ATP7B, ATP8B3, ATXN7, AVIL, AXDND1, AXIN1, B3GAT3, B3GNT3, B4GALNT1, B4GALT6, BABAM1, BACH2, BAIAP2L2, BAIAP3, BARD1, BARX1, BAX, BBLN, BBOF1, BBS1, BBS5, BCAM, BCAS4, BCAT1, BCL2L1, BCL6B, BCS1L, BDH1, BDNF, BEND6, BEST4, BET1L, BICRA, BIK, BIRC5, BLVRA, BMF, BOP1, BORCS6, BPIFB4, BRICD5, BRSK2, BSCL2, BTN2A2, BTN3A1, BTNL9, C10orf62, C12orf75, C13orf46, C19orf33, C19orf47, C1QL4, C1QTNF1, C1orf116, C1orf122, C1orf167, C1orf174, C1orf198, C1orf21, C1orf74, C2CD4C, C2orf72, C2orf76, C2orf81, C3orf18, C4B, C4BPA, C4orf50, C6orf58, C7orf25, C9orf43, CA10, CA11, CA13, CABLES2, CACFD1, CACHD1, CACNA1B, CACNA1D, CACNA1F, CACNA1G, CACNB3, CACNG3, CACTIN, CAGE1, CALHM3, CALM3, CALML4, CAMK2A, CAMSAP3, CAPN11, CAPN5, CARD9, CARF, CARM1, CARMIL2, CARNS1, CASKIN1, CASP9, CASTOR2, CASZ1, CATSPERE, CATSPERG, CBARP, CBS, CBX8, CC2D1A, CC2D1B, CCDC134, CCDC136, CCDC142, CCDC148, CCDC180, CCDC181, CCDC183, CCDC186, CCDC188, CCDC22, CCDC30, CCDC33, CCDC57, CCDC61, CCDC7, CCDC73, CCDC85B, CCDC87, CCDC88B, CCDC88C, CCDC9, CCN1, CCND2, CCNI2, CCNQ, CCT6B, CD163L1, CD177, CD22, CD2BP2, CD36, CD53, CD70, CD74, CDC123, CDC42BPB, CDH12, CDH24, CDH3, CDHR4, CDK14, CDK5R2, CDKN1A, CDKN2AIP, CDKN2D, CEACAM16, CEACAM19, CEBPA, CECR2, CEL, CELF4, CELF5, CENPA, CENPB, CENPO, CENPP, CEP250, CEP295NL, CEP85L, CERS4, CES3, CFAP184, CFAP251, CFAP410, CFAP418, CFAP43, CFAP45, CFAP54, CFAP58, CFAP68, CFAP70, CFAP73, CFAP97D1, CFP, CGAS, CGNL1, CHD5, CHFR, CHORDC1, CHPF, CHPF2, CHRNA3, CHRNA4, CHRNA5, CHRNB4, CHST13, CIAO3, CIB2, CIBAR1, CIC, CIITA, CILP2, CIMAP2, CITED4, CKMT1A, CLBA1, CLCC1, CLCN4, CLCN6, CLCNKA, CLCNKB, CLDN23, CLDN7, CLDND2, CLIC3, CLIC6, CLIP4, CMKLR2, CNBD2, CNFN, CNGB1, CNTNAP3, COG8, COL13A1, COL17A1, COL26A1, COL27A1, COL4A3, COL5A1, COL5A3, COL6A2, COL8A2, COMMD5, COMP, COPS9, COQ7, COX6B1, CP, CPA4, CPAMD8, CPED1, CPLX1, CPQ, CPT1C, CPTP, CPZ, CRACR2B, CRB2, CRELD1, CRIP1, CRK, CROCC, CROCC2, CRTC1, CRYBG2, CSF1, CSF1R, CSK, CSKMT, CSMD3, CSNK1G2, CSPG5, CT45A3, CTAGE6, CTAGE8, CTCFL, CTDP1, CTNND2, CTNS, CTSD, CTU1, CTU2, CTXN1, CUEDC1, CUTC, CXCL2, CXXC1, CYB561A3, CYB561D2, CYP20A1, CYP2C18, CYP2E1, CYP46A1, CYP51A1, CYREN, DAB2IP, DAPK3, DBNDD2, DBNL, DCAF11, DCDC1, DCN, DCPS, DCUN1D3, DCXR, DDRGK1, DDX39A, DDX60, DENND1B, DENND2B, DENND2C, DEPDC5, DGAT1, DGCR6L, DGKE, DGKI, DGKQ, DGLUCY, DHRS4, DHRS7, DHX34, DISC1, DISP1, DISP2, DLC1, DLG2, DLK2, DLL3, DLL4, DLX3, DMRTA2, DNAAF4, DNAH10, DNAH12, DNAH3, DNAH6, DNAH7, DNAH8, DNAJB14, DNAJC25, DNAJC30, DNAL4, DNM1, DNM3, DNMT3B, DNPH1, DOCK10, DOCK11, DOCK2, DOCK8, DOHH, DOK4, DOK7, DOLK, DPM2, DPYD, DRAXIN, DRC10, DRC9, DRGX, DRP2, DSC3, DSCAM, DSCAML1, DTX2, DTX3, DTX4, DUOX1, DUOX2, DUSP22, DUSP6, DUSP7, DUSP9, DYNLL2, DYRK2, DYSF, ECM2, ECSIT, EDA, EDN1, EEF1AKMT1, EFCAB11, EFCAB6, EFEMP2, EFHB, EFHD1, EFNA5, EFNB1, EFR3B, EGR2, EHD2, EIF5A2, EIPR1, ELAVL1, ELFN1, ELFN2, ELMOD3, ELN, ELOVL3, EMG1, EMILIN2, EMP3, ENDOU, ENKD1, ENOSF1, ENOX1, ENTPD5, ENTPD6, EOLA2, EPB41L1, EPB41L5, EPHA5, EPHB2, EPHX1, EPS15L1, EPS8L3, ERAP2, ERFE, ESPN, ESPNL, ETNK2, EVA1A, EXOC3L4, EXOC6, EYS, EZH2, F10, F2R, F8, FAAP100, FABP5, FADS2, FAM110A, FAM114A2, FAM117A, FAM120C, FAM124A, FAM171A2, FAM174B, FAM177B, FAM178B, FAM220A, FAM221A, FAM222A, FAM234A, FAM241B, FAM53A, FAM53B, FAM86B1, FAM89B, FAM9B, FANK1, FAR2, FASN, FBLIM1, FBLN2, FBRSL1, FBXL17, FBXL22, FBXO32, FBXW7, FCHO1, FDXR, FGD1, FGD3, FGFR4, FGFRL1, FGR, FHAD1, FHDC1, FHL1, FHOD3, FIGN, FIZ1, FJX1, FKBP10, FKBP2, FKRP, FLAD1, FLVCR2, FLYWCH1, FMNL3, FNDC7, FOSL1, FOXD1, FOXD4, FOXE1, FOXL2, FOXP2, FOXP4, FRAS1, FRMD4A, FRMD4B, FSD1, FST, FUCA2, FUOM, FUT1, FUT7, FXYD3, FZD1, FZD10, FZD2, FZD3, FZD7, FZD9, GAA, GABARAP, GABBR2, GAD1, GADD45A, GAGE12G, GAL, GALNS, GALNT12, GALNT15, GALNT16, GALNT3, GAMT, GANC, GAREM2, GARRE1, GAS2L1, GAS6, GATA2, GATA6, GATD3, GBA2, GBP3, GCAT, GCDH, GCGR, GCLM, GCNT1, GCNT3, GDF11, GDPD1, GDPD3, GDPGP1, GET4, GFI1, GFOD1, GFPT1, GGNBP2, GGPS1, GGT1, GHDC, GIPC1, GIPR, GIT1, GJA3, GJB5, GLB1L2, GLI2, GLP2R, GLRX5, GLS2, GM2A, GNA15, GNAL, GNAZ, GNB1L, GNMT, GOLGA6L9, GOLGA8O, GOLGA8R, GPATCH3, GPC1, GPC2, GPLD1, GPR151, GPR176, GPR3, GPR61, GPRC5B, GPSM1, GPT2, GRAMD2A, GRAMD4, GRAP, GRAPL, GRHL1, GRID1, GRIP1, GRIP2, GRK1, GRK3, GRK4, GRK6, GRM1, GSN, GSR, GSTM2, GSTO2, GSTZ1, GTF2H5, GTF2IRD2, GTPBP3, GYG1, H1-1, H2AC4, H2BC12L, H2BC14, H4C11, HABP4, HACL2, HAS3, HAUS7, HAVCR1, HBEGF, HDAC11, HDHD3, HEATR4, HEBP2, HECW2, HEMK2, HERC5, HES6, HEY1, HFE, HGH1, HHAT, HIC1, HIGD1A, HIRA, HKDC1, HMCN1, HMGCS1, HMX3, HNF1A, HNF4A, HNF4G, HOXA11, HOXA3, HOXA4, HOXA7, HOXB4, HOXB5, HOXC8, HOXD3, HPD, HPF1, HRAS, HSD11B2, HSD17B7, HSD3B2, HSPA2, HSPA5, HSPA6, HSPBP1, HTR1D, HTRA1, HTRA3, HUNK, HYAL1, HYAL3, IBA57, ICA1L, ICAM3, ICOSLG, IDH1, IDNK, IDO2, IDUA, IER5, IFFO1, IFFO2, IFI30, IFIT1, IFNLR1, IFT74, IGFBP1, IGFLR1, IGFN1, IGSF1, IGSF11, IGSF8, IKBKG, IL17RA, IL17REL, IL2RB, IMP4, INA, INAFM1, INAFM2, ING1, INHBE, INO80B, INPP4A, INPP4B, INPP5A, INPP5D, INPP5E, INPP5K, INSIG1, INTS11, IPO11, IPO13, IQCJ-SCHIP1, IQSEC2, IQUB, IRAK1BP1, IRF2BP1, IRS1, ISL1, ISM2, ISY1, ITGA10, ITGA2B, ITGA7, ITGB8, ITPK1, JAG1, JAKMIP3, JMJD7-PLA2G4B, JOSD2, JPH2, JPH3, KALRN, KANK3, KANK4, KATNA1, KATNAL2, KAZALD1, KAZN, KBTBD3, KCNC3, KCND3, KCNG3, KCNH4, KCNH5, KCNIP2, KCNIP3, KCNJ15, KCNK15, KCNMB4, KCNS3, KCNU1, KCTD17, KCTD6, KDM4D, KDM7A, KEAP1, KHDC1, KIAA0753, KIAA0930, KIAA1549L, KIAA1614, KIF17, KIF18B, KIF21B, KIF26B, KIF2C, KIF4B, KIF9, KLC3, KLC4, KLF16, KLF2, KLF8, KLHDC7B, KLHDC8B, KLHL15, KLHL21, KLHL25, KLHL30, KLHL31, KLHL36, KLLN, KLRD1, KMT5C, KNDC1, KPNA7, KPTN, KRABD3, KRCC1, KREMEN2, KRT81, KRT83, KRT86, KRT9, KYAT1, L3MBTL3, LAD1, LAMA2, LAMA4, LAMC2, LAPTM5, LARGE2, LASP1NB, LAT2, LBX2, LCNL1, LDLRAD4, LEKR1, LGI3, LGR6, LHPP, LHX2, LHX4, LHX6, LIPH, LLPH, LMF1, LMTK3, LNP1, LONRF2, LPAR2, LPIN1, LPL, LPXN, LRATD2, LRFN3, LRP3, LRP8, LRRC1, LRRC14, LRRC2, LRRC20, LRRC27, LRRC32, LRRC37A3, LRRC39, LRRC45, LRRC47, LRRC49, LRRC56, LRRC73, LRRC75A, LRRC75B, LRRC8B, LRRC8E, LRRN4, LRTM3, LSM4, LSMEM2, LTBP2, LTBP4, LTF, LTK, LTO1, LURAP1L, LY6E, LYG1, LYN, LYNX1, LYPD6B, LYPD8, LYPLA2, LYRM4, LYSMD2, LYSMD4, LZTR1, LZTS3, MAB21L4, MAD2L1BP, MAEA, MAG, MAGI2, MAL2, MAMDC2, MAMDC4, MAN1C1, MAN2B1, MANEAL, MANSC1, MAP1A, MAP1LC3A, MAP3K10, MAP3K13, MAP3K15, MAP3K5, MAP4K1, MAPK10, MAPK13, MAPK8IP1, MAPT, MASP1, MAST3, MAST4, MBD3, MBOAT7, MBP, MCAT, MCC, MCIDAS, MCRIP1, MCRS1, MCTP1, MDGA1, ME2, MED12L, MED26, MED27, MEIS3, MELTF, MESD, MESP2, METRNL, METTL21A, MEX3A, MEX3B, MFGE8, MGAT5B, MGMT, MIB2, MICAL1, MICALL1, MICB, MIEF2, MIER3, MIMS2, MISO1, MKS1, MKX, MLC1, MLLT6, MLXIPL, MMP24, MNX1, MOB2, MORN1, MORN4, MOSPD3, MPND, MPP2, MPP4, MPV17L2, MROH7, MRPL12, MRPL23, MRPL34, MRPL52, MRPS17, MRPS28, MS4A7, MSI1, MSMO1, MSRB3, MSX1, MSX2, MUC12, MUC17, MUC5B, MUL1, MUTYH, MVD, MX1, MXD4, MYH10, MYH14, MYH3, MYL5, MYLIP, MYO15A, MYO18A, MYO7B, MYOM3, MYT1, MYT1L, NAA10, NABP2, NALCN, NALF1, NANOS1, NARS2, NAT1, NAT14, NAT16, NATD1, NBPF11, NBPF3, NBPF6, NDOR1, NDRG1, NDRG4, NDUFC2, NDUFS7, NECAB2, NECTIN1, NECTIN2, NEGR1, NEK5, NEURL1, NEUROG2, NFATC1, NFE2, NFKBIE, NIBAN1, NINJ1, NINL, NKX2-1, NKX3-2, NLE1, NLRC5, NLRX1, NME2, NMNAT1, NMNAT3, NNMT, NOD2, NOL4L, NOL6, NOP2, NOS1AP, NOS2, NOS3, NOSIP, NOTUM, NOVA2, NOXA1, NPEPL1, NPHS1, NPIPB6, NPIPB9, NPL, NPR2, NPRL3, NPTXR, NRG1, NRG2, NRGN, NRK, NRP1, NRXN3, NSDHL, NSMCE3, NT5DC3, NT5M, NTN1, NTSR1, NUAK2, NUBP2, NUCB1, NUCB2, NUDT17, NUDT18, NUFIP1, NUMBL, NUPR1, NUTM2A, NUTM2G, NXPH3, OAS2, OASL, OCA2, OCLN, ODAD4, OGFOD3, OLFML2B, ONECUT3, OPLAH, OPRL1, ORAI2, ORMDL3, OSGIN1, OSR2, OTUB2, OTUD1, OVCH1, OXCT2, OXTR, P2RX5, P2RX6, P2RY6, P3H3, PABPC1L, PADI3, PAFAH2, PAGR1, PALM, PALM2AKAP2, PALM3, PAMR1, PANX2, PARP10, PAX5, PAXX, PBDC1, PBLD, PCBP3, PCBP4, PCDH7, PCDHB15, PCDHGA1, PCDHGB7, PCGF3, PCLO, PCOLCE, PCSK1, PCYT2, PDCD2, PDE4B, PDE5A, PDE6D, PDE7B, PDGFRA, PDLIM2, PDP1, PDSS1, PDZD9, PDZK1, PEG10, PELI3, PELP1, PEX11A, PEX12, PEX6, PFKFB1, PFKFB3, PGAP3, PGBD4, PGBD5, PGGHG, PHACTR3, PHETA1, PHEX, PHF21B, PHF7, PHGDH, PHLDA3, PHLDB1, PHLDB3, PHYHIP, PI16, PIK3C2G, PILRA, PIM2, PIMREG, PIN1, PIP4P2, PISD, PITX1, PITX2, PJA1, PKD2, PKIB, PKIG, PKN3, PKP2, PLA2G3, PLA2G4A, PLA2R1, PLAT, PLB1, PLBD1, PLCB2, PLCD1, PLCG2, PLCH2, PLD2, PLEKHA4, PLEKHF1, PLEKHG1, PLEKHG3, PLEKHG5, PLEKHH1, PLEKHH2, PLEKHO1, PLEKHO2, PLPP3, PLPP6, PLPP7, PLPPR2, PLS1, PLXNA3, PLXNB1, PMEPA1, PMFBP1, PNCK, PNKD, PNKP, PODNL1, POFUT3, POGLUT3, POLD4, POLN, POLR1F, POLR3H, POP4, POR, POTED, POTEJ, POU2F3, POU3F2, POU5F2, POU6F1, PPARGC1B, PPFIA3, PPFIBP2, PPIL6, PPM1J, PPP1R37, PPP1R3F, PPP1R3G, PPP1R9A, PPP2R2B, PPP2R2C, PRDM12, PRDM15, PRDM8, PRELID3A, PRG2, PRG4, PRH1, PRICKLE1, PRIMPOL, PRKCB, PRKCG, PRKD1, PRKG1, PRKG2, PRKX, PROB1, PROM2, PRR14, PRR5, PRR7, PRRT3, PRRX2, PRSS56, PRUNE2, PRX, PSEN2, PSG11, PSG3, PSG5, PSG6, PSG9, PSPN, PSRC1, PSTPIP2, PTCH2, PTDSS2, PTGER4, PTGES3L, PTHLH, PTK7, PTOV1, PTPN18, PTPN9, PTPRD, PTPRO, PTRH1, PUF60, PXMP2, PXN, PXYLP1, PYGO1, PYGO2, QDPR, QRICH2, R3HCC1, R3HDM4, RAB24, RAB32, RAB36, RAB3IP, RAB40B, RAB4B, RABEP2, RAC3, RAD54B, RAD9A, RAD9B, RALGPS1, RAPGEF1, RARRES2, RASA4B, RASEF, RASGRP3, RASSF2, RASSF5, RAVER1, RBKS, RBM19, RBM20, RBPMS, RBPMS2, RDH16, RECK, RECQL4, REEP1, REM2, RFLNB, RFNG, RFX1, RGCC, RGS14, RGS17, RGS3, RHBDF2, RHBDL1, RHBDL2, RHBDL3, RHEBL1, RILPL1, RIMBP3, RIMBP3B, RIMKLA, RIMS4, RIN3, RIOX1, RIPOR3, RITA1, RNASEH2A, RND3, RNF157, RNF185, RNF2, RNF24, RNFT2, RNPEPL1, ROBO3, ROM1, RORA, RORB, RPH3AL, RPL39L, RPP14, RPP25L, RPS28, RPS6KA2, RPS6KA4, RPS6KA5, RRS1, RTKN2, RTN4R, RTP3, RUMY2, RUNX1T1, RUNX2, RUNX3, RXFP1, RYR1, RYR2, S100A14, S100A2, S1PR2, S1PR3, SACK1D, SACK1F, SAE1, SAMD10, SAMD13, SAMSN1, SAP30, SARDH, SARM1, SARS2, SATB1, SAXO4, SBF1, SBNO2, SCAMP4, SCAMP5, SCARF2, SCART1, SCN8A, SCNN1D, SCRIB, SDC1, SDC3, SDCBP2, SDF2L1, SDHAF2, SDSL, SEC11C, SEC13, SEC24D, SEC31B, SEC61A2, SECTM1, SEL1L3, SELENBP1, SELENOO, SEMA3A, SEMA3D, SEMA3G, SEMA6A, SEMA6B, SEMA6C, SENP8, SERINC5, SERP1, SERPINB7, SERPINC1, SERTAD1, SESN2, SESN3, SFI1, SFXN4, SFXN5, SGIP1, SGK2, SH2B2, SH2D3C, SH2D5, SH3BGR, SH3BP5L, SH3PXD2B, SH3RF2, SH3RF3, SH3TC1, SH3TC2, SHC3, SHC4, SHE, SHISA2, SHOX2, SHPK, SHROOM1, SIGLEC10, SIK1, SIK3, SIL1, SIPA1L2, SIRT5, SIRT6, SIVA1, SIX2, SIX4, SIX5, SKIC2, SKOR1, SLC10A4, SLC12A3, SLC12A5, SLC16A13, SLC17A5, SLC17A7, SLC1A1, SLC22A1, SLC22A23, SLC22A5, SLC25A10, SLC25A19, SLC25A21, SLC25A25, SLC25A33, SLC26A11, SLC27A2, SLC27A4, SLC29A2, SLC29A3, SLC2A4, SLC2A5, SLC34A2, SLC35A4, SLC35E4, SLC39A11, SLC39A13, SLC39A4, SLC3A1, SLC45A3, SLC45A4, SLC49A3, SLC4A11, SLC51B, SLC5A10, SLC5A12, SLC66A1, SLC6A17, SLC6A19, SLC6A7, SLC71A1, SLC75A1, SLC7A11, SLC7A8, SLC9A3, SLC9A5, SLCO1B3, SLCO3A1, SLIT2, SLITRK1, SLITRK5, SMAD6, SMAGP, SMC1B, SMIM7, SMPDL3A, SMUG1, SMYD5, SNAPC1, SNAPC2, SNCG, SNED1, SNORC, SNX18, SNX22, SOBP, SOCS1, SOCS2, SOCS6, SORBS3, SORCS1, SORL1, SOX11, SOX12, SOX4, SOX6, SOX7, SP140L, SP6, SP7, SP9, SPACA6, SPATA1, SPATA24, SPATA25, SPATA2L, SPATA6, SPATS2L, SPDEF, SPEF2, SPEG, SPHK2, SPINDOC, SPINK5, SPOUT1, SPRED1, SPRY2, SPRYD4, SPSB2, SPTBN4, SPTBN5, SQLE, SREBF1, SRF, SRM, SRRM3, SS18L1, SSC4D, SSC5D, ST3GAL1, ST3GAL2, ST3GAL3, ST6GAL1, ST6GALNAC4, ST7L, ST8SIA6, STAG1, STARD10, STARD4, STARD6, STARD8, STARD9, STAT4, STIMATE, STK11, STK35, STMN2, STOX1, STRA6, STRC, STX5, STXBP5, STXBP6, SUFU, SUGCT, SULF1, SULT2B1, SUMO3, SUOX, SUSD1, SUV39H1, SVOP, SYCE2, SYN1, SYNGAP1, SYNGR1, SYNM, SYNPO2L, SYNRG, SYT11, SYT15, SYTL2, SYTL3, TACC2, TACR1, TADA2A, TAF15, TAF1C, TAF3, TAF4, TALDO1, TAP2, TARBP2, TAS1R3, TAS2R4, TBC1D10A, TBC1D17, TBC1D19, TBC1D2B, TBC1D3C, TBC1D3D, TBC1D3E, TBC1D3L, TBC1D9, TBCE, TBKBP1, TBR1, TCEAL3, TCEAL4, TCF20, TCF7, TCHP, TCP11, TDRD10, TDRD3, TEAD3, TEDC2, TENM2, TENT5B, TENT5C, TEPSIN, TERT, TEX19, TEX55, TFAP2E, TFEB, TGFA, TGFB2, TGFB3, TGM1, THADA, THAP10, THAP3, THAP8, THBS4, THOP1, THRB, THTPA, TIAM2, TIGD3, TIGD6, TIMP1, TJP1, TJP2, TJP3, TK2, TKFC, TLCD1, TLCD3B, TLE2, TLE3, TLR3, TLX3, TM4SF4, TM6SF1, TM7SF2, TM9SF1, TMC6, TMC7, TMC8, TMEM102, TMEM109, TMEM132B, TMEM151A, TMEM160, TMEM170A, TMEM170B, TMEM175, TMEM177, TMEM178A, TMEM192, TMEM200B, TMEM219, TMEM225B, TMEM266, TMEM269, TMEM38A, TMEM51, TMEM53, TMEM59L, TMEM79, TMEM8B, TMEM92, TMEM97, TMOD2, TMPRSS11D, TMPRSS7, TMPRSS9, TMT1A, TMUB1, TNC, TNFRSF14, TNFRSF1B, TNFSF12, TNFSF14, TNFSF15, TNK2, TNNT2, TNRC6C, TNS2, TNXB, TOGARAM2, TOLLIP, TOM1, TOM1L2, TOP6BL, TOX3, TPCN2, TPPP3, TPRN, TRABD, TRADD, TRANK1, TRAPPC14, TRAPPC6A, TRDMT1, TRIB3, TRIM16, TRIM2, TRIM3, TRIM46, TRIM6, TRIM62, TRIM7, TRMT2A, TRMT2B, TRMT61A, TRPM2, TRPM3, TRPV1, TRPV2, TRPV3, TSACC, TSGA10, TSNARE1, TSPAN1, TSPAN10, TSPAN14, TSPAN18, TSPAN4, TSPAN8, TSPAN9, TSPYL4, TSSC4, TST, TTC23L, TTLL1, TTLL6, TTLL7, TTN, TUBB2A, TUBB2B, TUBB4A, TUBGCP5, TWIST2, TXNDC12, TXNL4B, TYSND1, TYW1B, TZMP1, UBE2Q2, UBE2S, UBIAD1, UBTD1, UCK1, UCKL1, UCN, UFSP1, ULBP3, UNC45B, UNC5B, UNC5CL, UPK1B, UQCC3, USF3, USP18, USP38, USP45, USP46, UST, VAMP1, VARS1, VASH2, VAV1, VCAN, VEGFB, VIPR1, VIPR2, VIT, VKORC1, VPS33B, VPS51, VPS54, VPS9D1, VRK2, VSIR, VWA1, VWF, WDR31, WDR37, WDR4, WDR72, WDR86, WDR88, WDR97, WFS1, WIZ, WNK4, WNT11, WNT2B, WNT4, WNT7B, WTIP, WWC3, XAGE2, XDH, XYLB, XYLT2, YJEFN3, YPEL4, YTHDC1, ZBTB18, ZBTB42, ZBTB46, ZBTB7B, ZBTB7C, ZC3H10, ZC3H11A, ZC3H3, ZDHHC11, ZDHHC14, ZFAND2A, ZFAND2B, ZFAND4, ZFAND5, ZFP36, ZFP41, ZFP69, ZFPM1, ZFR2, ZFYVE26, ZG16B, ZIC5, ZKSCAN5, ZNF114, ZNF16, ZNF18, ZNF184, ZNF212, ZNF213, ZNF219, ZNF221, ZNF222, ZNF250, ZNF275, ZNF296, ZNF30, ZNF316, ZNF32, ZNF322, ZNF335, ZNF341, ZNF362, ZNF365, ZNF395, ZNF428, ZNF429, ZNF438, ZNF440, ZNF442, ZNF444, ZNF467, ZNF469, ZNF48, ZNF488, ZNF513, ZNF517, ZNF524, ZNF556, ZNF571, ZNF574, ZNF580, ZNF581, ZNF613, ZNF614, ZNF618, ZNF628, ZNF668, ZNF672, ZNF695, ZNF71, ZNF716, ZNF724, ZNF736, ZNF737, ZNF74, ZNF76, ZNF768, ZNF772, ZNF773, ZNF777, ZNF787, ZNF792, ZNF81, ZNF816, ZNF821, ZNF831, ZNF846, ZNF862, ZNF99, ZNRD2, ZNRF3, ZP3, ZSCAN12, ZSCAN22, ZSCAN26, ZSCAN31, ZSWIM3, ZSWIM4, ZSWIM5, ZXDA

Column: 41420_2023_Article_1521.pdf-9-9
Genes (12): CPQ, KRCC1, LRRC39, LURAP1L, LYSMD2, MPP2, RASSF2, SMPDL3A, TIAM2, TOGARAM2, ZNF221, ZNF574
